Paper: PMC8407006
Gene lists read by software from the paper's tables and supplementary files (Rummagene). Names were converted to human gene symbols, whatever the organism studied; row order is not kept.

Column: 13045_2021_Article_1145.nxml--Downstream_genes_proteins
Caption: their specific functions and internal mechanisms are still under investigation [36, 37, 39–60] (Table **1**)  Overview of dysregulated circRNAs in hepatocellular carcinoma (HCC)HDGF/HIF1ANPPM1FFBLIM1AQP3TDO2PKM2MAPK1CSF-1SULT2B1FOSL2CD44v6CTNND1p27HuRTIP60NR2F6β-catenin-370aa(circβ-catenin’s translation product)TIM-3Wnt2bYBX1CXCL10MMP9ITGB1EZH2CDK1P21MAPK14TIMP3FMRPCCAR1
Genes (13): TIMP3, FBLIM1, PKM, AQP3, PPM1F, CTNND1, CXCL10, SULT2B1, ITGB1, YBX1, TDO2, MMP9, MAPK14
